Paper: PMC4227674
Source: Rummagene, which extracts columns of genes from supplementary tables. Genes are given as human symbols even where the study used another organism, and not in the table's order.

Column: pone.0111361.s008.pdf-0-TRIM33
Caption: 3R symbolizes the teleost-specific genome duplication. Genes are named according to the Ensembl nomenclature (**Table S4**)  Database references for the genes in TSHβ and TSHR genomic regions. (PDF)  Click here for additional data file
Genes (21): TSPAN2, ETV7, SIKE1, MYBPC1, ARL1, UTP20, SPIC, ANO4, NRAS, NGF, CHPT1, GTF2A1, SYCP1, TSHR, NRXN3, LGR6, SLC5A8, DIO2, KCNA10, STON2, SPTLC2

Column: pone.0111361.s008.pdf-1-NRAS
Genes (27): DIO2, SPIC, PAM, ETV7, NRG1, REEP5, TSHR, LGR6, ARL1, NGF, MYBPC1, ANO4, NRXN3, GTF2A1, SPTLC1, UTP20, KCNA10, CHD1, SYK, SYCP1, SLC5A8, TSPAN2, CHPT1, SIKE1, STON2, MEGF10, SPTLC2
